Paper: PMC5478114
Gene lists read by software from the paper's tables and supplementary files (Rummagene). Names were converted to human gene symbols, whatever the organism studied; row order is not kept.

Column: pone.0179223.s007.xlsx-Sheet1-Nanostring_counts_for_HTICS_backup_and_control_genes_in_a_panel_of_FFPE_breast_cancer_samples
Caption: **S4 Table**  Nanostring counts for HTICS, backup, and control genes in a panel of FFPE breast cancer samples.(XLSX)  Click here for additional data file
Genes (22): EIF3A ATP7B CAPZB CCR2 NPY ST8SIA4 CD74 CCNA2 CHAF1B AURKB CD72 ITGB2 ERBB2 VCAM1 CLDN8 RTN3 C1QB CCNB1 NRP1 CD180 SCRN1 CD48
